Paper: PMC5865784
Source: Rummagene, which extracts columns of genes from supplementary tables. Genes are given as human symbols even where the study used another organism, and not in the table's order.

Column: mmr-16-05-6683.nxml--Gene
Caption: sample was analyzed in triplicate. Primer sequences used in this study are provided in **Table I**  Primers used in the reverse transcription-quantitative polymerase chain reactionSCN7ADANCRTSIXSSTR5-AS1XISTENST00000433576.1LINGO3MPEG1SLPINPPBRUNX2MRC1GAPDH
Genes (8): GAPDH SCN7A SLPI NPPB MPEG1 RUNX2 LINGO3 MRC1
